Paper: PMC11466122
Source: Rummagene, which extracts columns of genes from supplementary tables. Genes are given as human symbols even where the study used another organism, and not in the table's order.

Column: medi-103-e38722-s002.docx-0-Adjacent_genes
Genes (13): DCDC1, PNPLA3, SHLD2, SBF2, EMX2, SLC2A9, BCAS3, TM4SF4, GCKR, USP34, NFAT5, UNCX, MXD3
